Gene lists read by software from the paper's tables and supplementary files (Rummagene). Names were converted to human gene symbols, whatever the organism studied; row order is not kept.

Genes (1295): HS6ST2, KANK1, SCN1B, TSC1, GRIK5, SIAH3, POLR2I, GNG2, ATXN7L3, CARD19, NOX1, PPID, TRPV1, CXCL12, AQP2, SERPINA12, NPM2, PPA1, CNGA4, TMEM170A, EFNB1, RP1, OGN, ARRB1, ATP5MG, SFRP2, HSPA2, FHL1, ABAT, EFNB3, ZFHX3, TRA2B, NDUFB4, GALNT15, FAM162A, PLA2G10, LRTOMT, WNT2B, PIKFYVE, PAPSS1, PAWR, MOB4, LGALS1, ADARB1, AP1S1, SYT3, FZD9, SYT1, SOX9, FLT4, POLR2H, CD28, KDR, LRRCC1, SLC35A3, PLA2G2C, KCNA2, ARID4B, SLC25A47, CNN3, EPRS1, PSMA7, TACR1, PHF6, ONECUT2, SLC8B1, OBSCN, FER, TRIM5, CCR6, KCNIP1, NPC1, KL, ADRA2A, PHF20, CDC42EP2, SFTPB, UHMK1, COLEC11, CST4, DUOX2, NPY5R, XCL1, TGFB2, KIF5B, SERPING1, BOK, GNAT2, PCDHB11, PTK2, TP53BP2, CHST10, RNF182, FABP3, MAP3K11, ITSN1, IFT57, CDK5RAP2, HSD11B1, MMP8, TAS1R2, GPT, GRN, LPIN1, ELOVL3, TRPM6, ACOT7, SLA2, NMUR2, OR10C1, PEA15, ADSL, CYBA, RAP1B, ATP6V1H, TP63, ROS1, UBE2S, ANO8, ATP6V0A1, SLC6A18, GALNT4, TIE1, CACFD1, GABARAPL2, NUCLEOLIN, CDC26, EIF3F, S100A8, BMPR1B, SRR, ABI2, HSD17B10, HERC1, CUL4A, ADPRHL1, APOL2, AKAP6, FMO1, FCER1G, FGR, SP100, ATAD3A, HNF4A, DGAT2, CORIN, IDNK, WNT7A, CYP2R1, FGF7, HUS1B, PAX6, ARHGAP25, NRARP, PYDC1, FOXE3, GPSM2, IL9, ZACN, PIK3CG, RIPK3, TMOD1, ARHGEF4, CADM2, RHOG, PIK3CB, ATR, PAK1, HPN, ARHGEF2, ACTB, TNFRSF1A, TBC1D16, PAK4, SHANK1, CACNA1E, PODNL1, FCN1, PRCP, CPAP, DAB2, FFAR2, SHFL, NEURL1, IRF5, CACNA1F, CHCHD4, PPBP, AASDHPPT, KCNRG, ALDH2, PSMB9, DHX33, IL23R, VAMP5, NUP107, CALR, ARG1, TCF7L2, FLOT1, CAB39, SLC44A5, TSKS, HCLS1, DGKI, MYOCD, CUX2, STXBP3, GEMIN6, SUZ12, ZNF207, PTTG1, SLC8A1, NR5A2, MBD2, MAPK8IP2, PAICS, KIF2A, SUSD4, PACRG, NCOR1, DDAH2, RAD51, SLC26A6, ARHGAP5, HOXD11, KCNH4, FGF1, GPX1, AANAT, CUL3, TK2, STX4, SYNJ2BP, GPR65, THSD4, GLB1, SPTBN1, MPO, SLC6A11, SORT1, RRAGC, XBP1, MCAM, RPS6KB2, ADRB3, MRE11, SEMA7A, ATP6V0C, HRH1, RPL31, RAB8B, DLL4, ME1, ZRANB1, SLITRK5, LRTM1, C5AR2, HPS6, RAB33A, BASP1, SLC13A1, RPS20, NPRL2, ATP6V0B, TUBA4A, CDCA5, HSD17B12, PCDH20, SLC9A6, GYG1, RAB6B, SNCA, FLCN, TMED3, EP300, CDK9, KRT34, DPY19L2, LIMCH1, IKBKB, PPARGC1A, RARB, BBS7, PDZD11, HMSD, FOXJ1, RBM4B, RNF144B, RPL35A, RNF2, RASGRP1, MYL6, NRXN3, HSPG2, BIRC3, KASH5, ACAA2, CCL5, AHSG, SYK, NME6, KCNJ10, BRINP3, PCCA, SERPINE1, ITGA6, ATP1B1, ATP6AP1, FOXD1, KIF11, IL4, TMPRSS15, RND3, KAT5, KCNJ2, SLN, SETD2, YBX3, STX12, RGCC, CDK2, AGER, E2F4, B3GAT3, CDC25A, PRKN, MLST8, SLIT2, TRIB3, ANAPC11, GPRASP3, FYCO1, SLC9A1, HTT, SOX2, H4C5, IL2, MSH6, RASGRP2, SWAP70, SDHB, CHRNB4, PKP4, CEP57, TPK1, MUC1, PSMA6, WDR62, SNRPB, ASIC2, PNOC, RAF1, NCAN, FDX2, PRKCZ, TNFSF11, ADCY6, DCAF4, IFI16, PRKACB, SBSPON, H1-2, P2RX7, VCL, TNFRSF1B, NDUFS2, ZNF304, AFG3L2, GHR, FLT3, GLDC, BMX, KCNQ1, DGUOK, FZD2, ST14, CRNKL1, TRPA1, FBXO7, MSN, NFYC, RBBP5, MED10, P2RX1, RAPGEF4, MRGPRX2, OR4M1, UCN, SEMA3E, PSMD10, LRFN3, TIMP2, CHRNB2, DPM1, AMOT, TBC1D12, ANKRD17, ZPBP, H2BC12, GSTO2, NETO1, CTNND1, OR6J1, SRP14, RACGAP1, CFL1, PID1, SDF2L1, BCAS3, RARA, AQP8, GLMN, ZNF454, MFGE8, LBX1, RNMT, HECTD1, CDKN3, TDO2, CTNNA1, NECTIN3, PRMT2, FGF2, POU6F1, MCCC1, SLC37A2, NRG2, ADAM9, RPP14, PENK, MST1R, FBP1, PGM1, ARL4D, PDGFRA, BACE1, TBCC, SLC25A17, CERT1, NOTCH1, FOXP1, DAO, CDC42EP5, GOT2, UBE2W, ARSK, BTRC, MYCL, FOXL2, PPP2R2D, EXOSC2, CACNG8, IFNA4, UBA52, AJAP1, POLR3H, CD38, TEK, KCNJ9, ID4, CLVS1, PDLIM5, TWF2, MUS81, KATNAL1, CCL3L3, PSMB8, CA3, H2AZ1, MT3, TPP1, NR3C2, GNL3, CCT8, TIPIN, CARD11, PDE4B, ADD1, PIBF1, CXCL10, RHOA, GJA10, COL6A3, PRMT5, ZBTB18, OR51E1, PTN, MEF2A, SPA17, RPS14, RFWD3, GABRP, KDM3A, SLC39A3, TOMM22, P4HB, TLR9, SPHK1, KIF18A, IMPACT, ATP6V1D, NMS, H2BC9, CALR3, IGF1, RHBDD1, OR1G1, PLA2G4C, CLDN1, KLK6, ZP3, CCNA1, CYP39A1, CHMP4A, ENDOG, SERPINI1, PSMA4, DMTN, NIPBL, ALS2, H4C15, PRNP, TRPC6, TUBB3, ELMO3, GGTA1, RCE1, RNF4, PACSIN1, FMN1, NOP53, RFC4, GADD45A, CCL23, COL4A2, FGF6, SLC2A9, MAD1L1, PARK7, NKD2, UBC, HSD17B7, ICAM1, AKTIP, KCNMB3, HLA-DQA2, RAC1, PSMA3, FGF20, RIPK2, DGKQ, CXCL11, TAF9, FAM89B, CATIP, AGAP2, KITLG, FOXA1, DVL1, MAGED1, AKNA, CLEC9A, CERS2, CERS6, VIL1, HMBOX1, ZSWIM6, PEX3, TOR1B, CTSZ, F5, APP, PGF, RBM22, PLK3, LIG4, CCL11, PICK1, PARD3, OR2A7, PRKAR1B, RPL3, GRIN2B, NR5A1, TRAF2, OAS1, SLC7A3, RGS2, ATP2A2, AAAS, A1CF, GABRB1, IL10, SHARPIN, POMK, CSF2, UNC119, DHX38, RB1, H3C12, CEP20, IL36B, NCDN, DIMT1, MIB1, BFSP1, CLCN1, PLEKHB2, CNOT9, FZD4, ELAVL4, LSS, ARHGEF37, NME4, FKBP1B, PLAAT4, ESR1, CUL2, PRKAA2, NTF3, HOXA1, RAET1E, NFX1, PINK1, LMNA, UBE2B, CD27, HAGH, ATG12, PTPRQ, WDR11, DNAJA3, CYP4F11, PIK3CD, S100A7, MARK2, RASGRP4, PRKCD, PDCD2, VAMP7, IFNGR1, PDPN, TUSC2, STAT6, NEUROG3, SLC38A7, MID1IP1, TOMM7, BCAS2, SART1, SLC1A3, KCNA6, PREB, CRAT, CSNK1G1, ACOT9, SIX2, VKORC1, CLEC6A, STX3, SLC5A5, MOGAT2, CRYGD, CASC3, NAPG, KMT5B, DRD2, HEATR1, OR2L2, NABP1, TRAF6, MACROD1, PTK2B, SCN1A, OTOG, PSMC3, ANXA5, SNX16, IHH, CST3, UBE3A, NRGN, KNG1, FFAR3, BMP2, DNM2, SLC16A12, VPS41, SPOCK1, TRPT1, NKX2-5, SRA1, LCLAT1, TFF2, KRT83, MAPKAP1, SMYD3, SLC6A13, FOXD3, ARPC2, AKT2, ADA, GRIN2D, IL1R2, SLIT3, STEAP1, SNRPD1, CCDC39, GRID2, RBBP8, TCAP, KIF5A, RECK, APOA5, CFI, PSMB10, EGF, RAB7A, SSTR3, GALR2, PCYT1A, GLUD1, RECQL4, CHST3, ZW10, MYEF2, FIGNL1, EIF2B2, GSN, CYLD, NOD2, GDNF, GRB2, FGF19, RPL18, P2RX3, MTMR14, RPS12, POLD2, CRY2, GRM8, ERBB3, KCNA5, SGK3, AP3D1, FOXP3, NUP62, PTGIS, POF1B, CAMK2N2, DDX19A, PPDPF, LAGE3, CLTB, PLCG1, VEGFA, TNR, SPIDR, MAP3K10, APEX1, HNF1B, H2AB2, GABRB3, TRPV4, CPD, NPPA, GPD1, HSPB1, ATAD1, PICALM, SHH, CRK, SIX4, PLPP3, EOGT, KCNAB2, WNT1, TWIST1, KRT13, PSMA5, FBXO45, CHIT1, WASHC4, WNT10A, EGFR, KAT2B, CCNB1, MRPL45, PPP2R5B, ANXA1, ATP8B3, IGF2R, CC2D2A, PGAM2, USF2, CNP, CYTH2, PPP3R1, PSMD1, SEMA4A, CYTH1, SPRED1, IFIT2, TSPYL5, SLC12A7, STK36, SYNE1, LRP8, C5, IL1B, HVCN1, PRLHR, PREX1, WDPCP, SLC27A1, RHBDL3, SLC24A5, YWHAQ, NPNT, CCR2, ACER1, NGFR, AKAP8L, BSG, ANK2, SLCO2B1, NPC1L1, IL17RB, ENO1, TIAL1, DPYD, CYP1A1, LYPLA1, SMYD1, CDC42BPB, UBA6, APOE, NAPRT, TMIGD2, BLOC1S1, AARS1, ILK, DENND4C, ORC4, BATF, EIF4E, SLC6A4, ZFP90, GCG, TRIM22, SYNGAP1, HCRT, NPFFR2, BAD, UCN2, CREB1, ING2, PRKRA, CACNB2, IL13, CARTPT, PDE5A, MPV17L, DAPK2, NASP, SLC5A11, FGFBP1, CEBPA, SLC13A2, NBN, FBXW4, FMOD, CLN6, TBC1D5, MEF2C, HTR2A, AGPAT2, GPR68, LYN, AHCYL1, SF1, EDEM2, CDC14B, CTDSPL, TRIB1, PLK1, IMPDH1, UNC13B, ETV2, SERP1, ZNF354A, S1PR1, SOX17, CTNNB1, FGF14, CCSER2, TAS2R4, GHRL, JMJD6, GFAP, PRKDC, MBL2, MCOLN3, CCL28, PYGO2, RASIP1, PRSS1, S100A10, CTSA, CRYBA1, HDAC2, EXOSC8, CDC42, THUMPD1, PDGFRB, UBE3B, PTHLH, PPP3CB, IL22RA1, MYL12B, CAV2, GPR173, PRMT3, THBS4, KYAT1, TENM1, POLG, RIMS1, LPP, FOLR1, NKX6-3, CDH2, HLA-DRB5, CACNG1, FBXW2, IFNB1, SUFU, NR1H3, GSTM2, TMEM37, PITX2, CALM1, TAF1D, PTEN, RELA, ADRA2B, HSPA1B, TGFB3, SPN, PLA2G12A, VPS25, SMURF1, NDUFA1, AURKB, SOX4, RAB1A, SLPI, NHERF1, SLC25A42, ABCA2, CENPF, CNOT6L, TMED2, RHBDF1, XCL2, CDKL1, SERTAD2, BAP1, PCSK5, MAPK3, TPM4, PPP2CB, SV2B, MICA, TSPAN6, BCL2, TPCN1, SPINK6, WNT6, WASHC1, NEUROD1, PSMC4, DMRT3, NTMT1, DYNLL1, MYH6, PPP2R5E, NDUFS8, AKR1C3, PPWD1, FGFR1, TYW5, DLG1, NUP188, ADORA1, CDH19, SNAI1, ACTR3, MEOX2, PDE2A, SMARCB1, PSEN1, CACNA1A, GIPR, SPOPL, PHPT1, SFRP1, CNDP2, ZEB2, FXR2, BMP5, MAP3K6, PLPP7, MLH3, PTCH1, DHODH, TXK, CCNO, MGARP, CLEC4G, MRPS22, RAE1, SPOUT1, C1QTNF3, VTI1A, SLC6A14, PDPK1, SNRPG, CATSPER3, GLI3, DUSP11, VIPR2, CASP9, INSL6, EGR2, NDP, MRPS2, UXT, OPA1, CNTN6, CAPRIN2, LHX9, KATNB1, DRD3, GNG3, SAA1, LHX1, RAMP1, POC1A, ADH5, CNIH1, ACSL6, PIGW, SRL, MOV10, ACVR1C, RPS6KA2, B3GNT7, MSRB2, MITF, PTGS2, RSAD2, AJUBA, NLRP2, EFHC1, GJB2, DEFA1, TPH2, RAP1A, PPIP5K2, ITGA4, PPP2R3C, ECT2, BCLAF1, PAK2, KCNH2, SLC22A13, PSMD11, ARNT, OPRM1, HACE1, GH1, SLC45A1, F8, KIF26B, ADAM17, CYP3A4, DSCAM, IFT140, OLIG3, CSPG5, LBP, AGTPBP1, COMT, KIF24, DAXX, ZNF280C, TRIM15, C2CD5, CFAP53, H3C6, RND2, SOCS3, LRP5, FZD3, DHX58, CPE, OTC, CDKL2, SSB, UGGT2, FCN2, NR2E1, SPAG5, USH2A, OR51Q1, ASS1, MT1E, OPRK1, SERINC2, RPL36A, OCSTAMP, NHEJ1, ARFRP1, ITGA3, PCK1, PPARG, ADCYAP1R1, DOLPP1, PSMC2, STK39, NAA38, KLB, NMI, TFAP2C, CASP3, CDH1, HTRA2, ADRA2C, MKNK2, BCOR, TBC1D24, TRIM29, GTPBP4, BBS4, AGRN, USP9Y, EIF2AK3, PRKCE, IKBKG, IGFBP4, IKZF3, OR10H4, MCL1, ISL1, CALHM1, COL11A1, MICU1, PATL1, SMAD2, PROKR2, AQP11, IPO5, ONECUT1, VAMP2, HK2, ANXA4, NT5C, SYCP1, STAT5B, ABCC11, CACNG6, ACHE, GATA3, HIPK1, BAIAP2, CDC20, TJP2, H1-8, CCDC146, OPN1SW, OSGIN2, TRAF5, NKX2-1, KDM1B, ADAMTS19, BDH1, GRIN1, NUP88, HIF1A, ACOT8, PAXIP1, CUL4B, FMR1, FGF13, PMEPA1, RC3H1, PRLH, ANK3, PDGFC, SYT7, VTI1B, KRT19, SLC29A1, GNAO1, BMP4, TULP3, AKT1, PLA2G4A, CASP4, VCAM1, PPP1R15A, NPPC, ULK2, HUS1, IL6ST, JUN, GJB5, BMP7, NLE1, ALDH3B2, AK4, RHNO1, HEMK2, H3C8, USP1, ATP13A2, STK4, SNAP47, DKK1, CCL3, ENPP4, HSD3B2, CNOT4, DDIT3, MAPK14, ZEB1, HDAC1, ELL, PTAFR, SEC16B, TP53INP1, RAB3GAP2, HFE, ATP5F1B, BRAF, SKI, MDC1, BMP6, TWF1, PPM1E, ACOD1, CARMIL2, PCSK6, ARC, HMGB2, HMG20B, LILRB1, CCT7, XPO4, IL6R, NRG1, PPP5C, SLC2A6, KIRREL3, NFATC4, MYC, WNT9B, STK11, CALM2, GPER1, TAF4, NTS, PGK1, ZBED3, TAC1, SCP2, TSHR, TGFBR3, MYH7, PTGER3, H4C2, MBD1, CORO1A, CD4, H3C7, THY1, TNFSF13, RNF6, KCNN4, COX4I1, RERG, SPRR2A, ADRB2
Column: pone.0200003.s006.txt--Unnamed_113

Genes (1278): HTR6, PSMC5, ITGA7, P2RX2, MRC1, SOD1, PTAFR, MT1H, CTNNB1, TRIM28, PLK3, UGGT2, POLR2L, NOC2L, STARD13, PAPSS2, PHKG1, IGSF9, MAP2K1, CD1B, SEMA3C, ITIH2, TAF7, RPA2, CD200, KATNAL1, MRPL58, IFNA2, CCNE1, STOX1, MST1R, GHSR, CYBA, NDN, LATS2, IRF7, CCL25, PSMD10, GCNT2, FIGN, APOOL, GNAT2, UPF3B, AQP7, SLC37A1, GCFC2, PACRG, RPS6KA1, TMEM109, KNL1, ELOVL7, CCL4L2, ADRA1A, ARRB1, TSPO, SNTB2, SFTPB, DUSP16, FGF12, PRKCE, SNAP47, CALCA, HTR2B, MAGEL2, OSGIN1, GPLD1, TBXT, LGALS3BP, ZNF622, PSMB3, TNFAIP1, NR1H4, STK11, DUSP1, ADGRL1, MCM9, NGFR, RAN, SPTLC2, NSRP1, OR1S1, UCHL5, PTN, MAPT, ACBD7, BAIAP2L1, NDUFB6, CDC37, MAP1B, CCL3L3, F11R, SEH1L, PRODH, WNT1, ACTN3, EFNA1, HOXB3, CCR9, HYAL1, TRPV4, SMPD4, SEC31A, DPYS, TONSL, IL6, CLDN16, SELE, KCNJ15, ATRX, KRTAP10-11, ANK3, COLQ, CDC25A, CLASP2, PNPT1, THRA, LOC102724197, ZAP70, IFNA5, WASHC1, GADD45A, RPL36A, VAV1, P2RX1, PLA2G4D, COL13A1, SLC30A8, MICB, RAPGEF2, RAB5C, H3C7, STRA6, PML, PLK1, HOXC13, FGFR3, IKBKE, BCL10, ATP2B4, ING3, KCNJ13, GNAQ, IFI16, SWAP70, BECN1, GATA4, HINT1, PSME4, MYLK, LCMT1, FOXP3, NCOR2, BPNT1, SMAD2, STX2, OVOL1, BGLAP, TFAP2A, CPOX, CMPK1, NOD1, FOXD1, FLRT3, ZNF830, GYS2, CPLX4, SLC25A20, CLTB, SKA2, DDX19A, PRSS2, GDF9, SLC25A13, MS4A1, CBR1, MUL1, COPB1, RAB11FIP4, CENPU, MTSS1, LHB, PRKAR1A, CNGA4, BRF2, OR2K2, ICA1, GTF2E1, VAX1, TP53BP2, PTGS2, ZDHHC3, MED4, HR, UQCC3, WNT11, ITGA8, TESK2, PLA2G1B, TCP1, IL20, S100B, FPGS, ARHGEF16, HUS1, AREG, RPS11, MEX3C, C8B, TRIP12, CALHM1, SFRP1, TNK1, POU3F3, ADAMTS16, NPC1, UVRAG, CLDN9, NRCAM, ZC3H12A, P2RY10, GLI1, FRK, SLC1A4, UBXN2A, PLD1, ZNF713, HTR1B, SAFB, TOP1MT, NPR1, RND1, GPSM2, FECH, PANK1, F2R, LEP, TNFSF13, MBP, PAM, MAGI2, TDRD1, SRM, DOC2A, ANK2, SOD2, LHX1, RELA, POMC, RPS15, DAW1, OR11A1, PDGFA, B3GAT3, GPR83, SERINC3, MCAM, PCSK6, CHST11, TLN1, DERL3, ARNT, FGF1, PDGFD, EPB41L5, PSMA7, PICALM, ATP5F1C, MTHFR, DSCC1, CERT1, SLC6A17, HRAS, C5, CDK5R2, JPH2, AIMP1, CST9, BCL2A1, RBP1, HSPA5, DYNC1LI1, OR2Y1, NPY2R, CAPN2, BIRC2, ZNF207, ENTPD3, TAC1, HSPD1, ST6GALNAC4, WDR36, LRP5, ST3GAL3, UQCRB, BTK, RAB33B, PPIL3, ERAP1, MYOCD, MUC17, RAB1A, AXL, POLR3GL, VPS8, NPTN, MED13, TRAM1L1, RAB11A, MYBBP1A, HMBS, CD247, TOR1AIP1, SHFL, BCAS3, IFI6, APOD, ALOXE3, ATP5MC3, CTRC, GABRB2, CAV2, SAMD8, NAA11, SOX18, AKAP5, RPL37A, AHNAK2, CDK2, TFRC, MBD2, ATP6V0B, PSMD9, CSNK2A1, SLC22A25, KIF18A, ARF3, FKBP4, GTF2F2, IAPP, SNRPC, MALT1, FMOD, CCL3, SLC30A2, MOV10, HOXA5, GALT, SDSL, HSP90B1, NR4A3, SERPINE2, KLF4, RHOB, POLR2I, IL2RA, SPPL2C, ATAD2B, ZNF639, RUFY3, HEY1, STAT1, RNASET2, RAB11B, BDKRB1, PBX1, SRF, SIRT2, KRTAP4-2, SLC5A5, HBA2, SLC39A1, CDC42, PROKR2, SCAND1, HDAC6, BANK1, NCDN, PAK1, ASS1, PTCD2, PSMD11, ACAD10, ATP12A, NUP153, ZNF350, CAMK2D, SP100, TMEM237, NLRP3, WAS, ELL3, UCHL1, IFIT1, TUBA1A, SIGMAR1, CSGALNACT1, MXRA8, EXOSC8, F2RL1, CARTPT, HSD17B6, ZNF451, RAG2, ARHGEF1, SLC15A4, TSSK1B, CPSF3, FAM13B, MMUT, RGS9BP, MISP, LDLRAP1, LSM14A, BARD1, MED17, GLIPR2, CDKN1A, ZNRF4, CTSD, DCTN2, HPN, KCNJ2, FRS2, PRLR, PDE2A, CPSF7, MAGED1, FZD5, CD44, FOSL1, GAS6, ATP6V0E1, E2F3, NHERF2, ANXA1, CAPZA1, BCL2L1, RARA, FMN2, COLEC12, ANXA13, PLOD2, TBX5, RPS6KA6, ARHGEF10, RAB35, MRI1, CHTF8, SLC27A2, MTCH1, CARM1, SNX15, CRNKL1, PTPN2, CHML, CLTA, GSN, ATL1, NGLY1, PTEN, CCL19, LRP4, CCR5, PIH1D1, ENDOG, IL6ST, SHC3, LIF, IGFBP3, MAD1L1, RELN, PPP1R15A, PHGDH, SLC4A7, PTK2B, VPS26B, PHB1, CDKN2A, USP17L7, EPO, ELOVL5, KDR, AGTR2, TBC1D22A, HIPK4, PIK3R1, ALG13, MYH10, SOX8, INPP5F, TRA2B, ATP6AP2, ENPEP, GUCY1B1, FGF10, BMPR2, POLR2E, RIGI, EIF3J, NIPSNAP2, GNAO1, FERMT2, ECT2, DHX15, SLC5A11, NUDT21, ASPRV1, ALKBH5, FER, CATSPER4, HES5, BUB3, ATP5F1E, PRKAA1, CDIP1, NCK2, PAQR7, OSBPL8, AGT, GSTO2, EGR2, SERINC5, TAF9, ITGA10, CES1, RCOR3, PADI2, MTF2, SPTLC1, PLEKHG6, IFNB1, HLCS, CLCF1, RPS19, GPR55, FXYD1, TAF7L, MYOF, CSTF3, SYT2, YTHDC1, RPL7L1, PLEKHA1, CNDP1, RASGRF1, AP2B1, SCYL3, CALM2, TRAPPC8, SDK1, YIF1A, NPHS1, MSN, H2AJ, ATP8A1, PI4KB, CD276, RPL26, PEBP1, OBSL1, IMPACT, FABP4, SPIDR, TWIST1, MRPL40, SFPQ, TRAPPC6A, PVR, SLK, IFT20, BAD, RGS19, GRIA2, IRF1, IQSEC3, ACSM1, ALOX15, SIVA1, PARK7, EPHB3, DIAPH1, PGLYRP3, MKLN1, STARD3, HSPB1, VCX, TRO, EQTN, ERBIN, TRIM6, MTHFD2, COPRS, FGF2, SLC8A1, SHPK, PAQR3, SYT4, HYAL2, SLC16A1, TARDBP, IL6R, GGTLC2, PCBP4, ZEB2, SLC20A1, LUZP4, PLK2, ATP13A2, RNF6, ARL3, CHI3L1, FABP1, ORC5, PRDX1, WDR19, TLR7, ATP6V0D1, MAPK12, BPHL, NDC80, PUS10, DNM2, VTN, HDGFL3, DNAH5, AKT1, ECI2, CHRNB2, URAD, CD86, HAS2, FCER1G, ARHGAP18, RPTOR, DYRK1A, SPAST, DCTN1, IL4, MEGF10, STRC, CSF2RA, POLR2C, GRIN2C, APC, SLC38A11, GRM4, CHRNA9, ACSL6, SLC35B2, KIF2A, PRKAR2B, TCHP, EPHB4, TMBIM6, PYDC2, RNGTT, USP47, UBL5, TNF, ATF2, ENO4, ICAM2, INPP5K, RNF168, CACNG7, EDNRA, RPLP0, NTSR1, MYH9, EHMT1, HMGB1, SNX22, GPR65, GSDME, WHAMM, MPST, LYN, TERF1, DAB2, ASF1A, MRPL44, RAB21, STXBP5, HMGCS2, GNA13, GLYATL2, SGIP1, H2BC12L, FBXO5, CIDEA, EXOSC6, PRL, OXCT1, NCR1, RPL17, CHUK, LGALS9, IGFBP1, NXF2, CRYZ, CSK, ADAMTS7, FBXW7, CD2, STAT2, SH3GL1, STX5, EHD1, CLEC4E, DUSP8, TRPV3, RGCC, DLG4, OGDHL, GRM1, GJB3, DNAJC2, FBP2, IL36B, SCFD1, EPHA2, ERP29, KCNK4, SPP1, PFKFB2, MDFI, GTF3C2, TGFB1, RALA, ARL8A, RBBP5, OBSCN, ROCK1, PARP1, CITED1, NDUFC1, LBR, TNFAIP2, RXFP4, CALHM5, GRHL2, SEMA4A, P2RX3, BASP1, PINK1, DPH6, HNF1B, FBXL5, ATF4, HDAC2, MTMR2, CDKN1B, DLC1, TPCN2, ZP1, CEBPG, ATP11C, DCC, ACOT4, NLGN1, CSF3, AMH, PIN1, BAX, RARG, TPI1, TPR, GABRR3, IL1B, NKX2-5, RPL11, GNB4, CYP27B1, KCNQ2, NHERF1, PODNL1, CREB3L3, GPER1, ARF6, OAS1, LGALS3, MTERF4, OTC, SLC7A10, GDI1, USP9Y, SLC7A4, TBC1D2B, MSL3, LPCAT2, GNG2, SRGAP2, SPRY1, HAND2, ACE, PTTG1IP, GPM6B, TBC1D10A, USF1, MYL3, VSIR, IGFBP2, PYDC1, PKN1, PSMC4, FAU, TBK1, EP300, TNFSF15, EIF2B4, BPTF, PGA4, NELFCD, FLOT1, DEDD2, CCL11, DAB2IP, CXCR5, DRD2, GPC6, GLI2, CHMP7, IL9R, SEMA7A, CLN3, PIBF1, CD40LG, HMGCR, CALM1, JUND, TCF15, POU4F1, GRM5, OLA1, SMOC2, SLC26A11, NRP1, CXCL1, HS6ST2, VCAM1, ASB5, DKKL1, GHRL, MMP14, TBP, AKT1S1, CCL5, CASP8, TCF7L2, PHETA2, FSTL3, RAB29, CDK1, FZD3, TMX4, CYP3A43, ETFA, SHH, GSK3B, CHRDL1, SH3BGRL3, AHI1, PPM1A, RFPL3, SLIT1, HLA-DPA1, CD109, TESC, CUL2, HTRA1, HDAC3, CACNG5, IMMP2L, M6PR, AURKB, MBD4, TNFRSF21, PAIP2, MTOR, PIK3CG, ENO3, PDE5A, CAPZA3, SIX4, SP3, GGT5, MMP13, CCNH, RIMS1, TBCD, COL22A1, VEGFD, NUP37, PRCP, OR2J3, CKLF, RPL15, UBA52, MLLT10, CDK9, PCSK1, DCHS1, UBE3B, BRAF, RAD21, SYNDIG1, PRKX, ARL16, BRPF3, BAK1, GNG13, FIS1, SLC17A7, RSAD2, UGT1A3, IFT43, POGZ, UBR5, CD47, LMOD1, BRCA2, ECI1, POU3F1, CSE1L, TUSC2, ADNP, TGFBR2, GPRASP3, GINS1, SBDS, SEMA4B, SYK, HHEX, NDUFS3, PLA2G12A, ATP2A1, HMGCS1, FUT8, MAPK1, SNUPN, ABAT, AJUBA, PSMD2, TLR6, GOLGA7, GRB2, ADRB2, TLE2, MRPL47, NEK1, PKD1, ITGA4, LAG3, DNAJA1, BAG4, PSME1, DACH2, SLC1A7, WEE2, TGFBR1, RIMS2, PLXNC1, CACNG8, TERF2IP, GRIA4, RAB11FIP5, CHAF1B, SYT3, AGRP, UFL1, CDK5RAP3, NISCH, SYS1, PSME3, AP3B1, ABL1, SORL1, DUOX2, OTX1, FOXK1, MUC1, OR1K1, LATS1, APEX1, CPLANE1, CHERP, NEU1, ITPR2, CD59, H2BC1, LCK, SMAD6, ADAM17, RHOU, OAZ3, GATA2, AKR1B10, JMJD6, CD40, STMN2, MSX1, SPAG8, TSPAN1, PAFAH1B1, KNG1, EEF1AKMT1, AKR1B1, CHRM1, FBXL3, VDAC1, FGFBP3, LRRTM1, TRMT1L, DYNLL2, EGFR, OR6B1, CHST14, POLR2H, SKP1, SOX4, NOTCH1, PTPN6, GHRH, MBD3L5, TRIOBP, SC5D, ASPN, DSG4, SREBF1, IPMK, TCEAL7, ACTC1, CACNA1G, HBEGF, KCNJ3, RPL36, OR9A4, TRIB3, MYF5, OR56A3, FES, GALR3, LAMP2, OPRM1, RHO, SPRED1, CD3G, RPL7, UCK1, MTM1, NCOA6, TRIM16, OXT, GAB1, SSTR1, COX6B2, PPFIA4, PSMD8, NTRK2, PPP2R3A, FBXW8, FYN, AKR1A1, CDCA8, MAP3K5, IDO1, PSEN1, PJA2, TEK, HSPA2, SCTR, RAB12, CCDC39, CFAP263, H4C5, RPS6KA5, MELK, ATP5IF1, LAMC2, CLASP1, RIPK2, PMAIP1, RNF139, PSEN2, SKIL, KAZALD1, PNLIPRP2, SH3BGRL2, PIGY, VANGL2, CD38, PSMA5, CNKSR1, AP1B1, TICAM1, CRYAB, E2F8, KCNA10, PDE4D, PTGIS, TENM2, CXADR, LMTK1, SPIN1, SPOCK2, PTPRS, SLIT2, SCAP, PHYH, CSGALNACT2, KCNJ4, PGLYRP1, CAV3, EIF2AK3, BCL2L13, DRC11, OR3A3, PPARGC1A, PGAM4, ABI2, EPHA1, GRIN1, WFDC8, NKX2-1, NCF2, SLCO1B1, EID3, ZNF730, HES1, SPTA1, TMOD4, SNCA, PROX1, FGF13, AHSG, RAB2A, KCNA1, MSH2, NOD2, SHISA6, IL33, STK4, FN1, B9D1, SRP14, MRTFA, OPRD1, PET100, DCSTAMP, GIP, RILPL2, FKBP1A, HMGCL, RARS2, NMT1, COL6A3, APOH, RPS13, KCNS3, TTYH1, PTPRO, PI4KA, INTS10, IFNE, HIRA, ERCC6, PRKRIP1, SYN1, DACT3, UPP1, PSMD13, MYOD1, CRHR1, SLC11A1, SLC11A2, ASB10, SLC44A3, NUPR1, SRPRB, NCK1, TYW5, RTN4RL1, POLR3B, KIF20B, AVPR1A, NUP62, E2F4, MPDU1, EZR, TEX22, RAB8A, RAB32, UNG, RDX, TXNRD1, RPL23A, BCL6, AKAP8L, TTLL4, SLC39A14, RNF125, RBM27, PKD2L1, PSMD12, GGT6, CCNA2, MECP2, RPL4, GATA3, ARHGEF17, HTRA4, GPX1, TBC1D9B, PCID2, ARF1, BRCA1, IFNA16, GPX3, C2CD5, KIF14, RPS6KA2, OPRL1, PEX14, ADCYAP1, SOCS6, BMP7, TC2N, AGO3, CHRNA7, F2, BMP2, PPP2R1A, GNL1, ADAMTS18, GJD4, SMARCA4, RAB27A, ATAD3B, DUS1L, C3, CTBP1, PRDM16, PLXND1, PTPRM, CCR3, KRAS, PIK3CA, NEK4, EIF4E2, NDFIP2, CHM, NOX4, SULF2, UPF1, CCDC102A, CHST7, CHODL, FNTB, SSPN, PRDM9, AHRR, STX19, CACNB2, EPHA4, RPH3AL, EIF3E, EXOC6, GABRB1, SNRPD3, TH, PPP2R1B, KCNK9, UBE2L3, PCDH11X, USP11, ENSA, NEUROD2, CYP26C1
Column: pone.0200003.s006.txt--Unnamed_114

Genes (1252): DCT, EPO, DUSP18, PCDHA7, PRELID1, MOK, RAP2A, UGT1A4, DKKL1, GALNT9, PSMD11, NUP43, DNM2, CALCR, ITGB1BP1, RIPK2, ARF1, FOXC1, IQCB1, NLRP3, MTPN, PCCB, CAMSAP1, MYBPH, STRA8, CYP7A1, CD83, PIWIL4, UBOX5, ATP5ME, ZNF98, TLR4, CIDEA, ABCB6, SREBF1, TENT4A, ACSL4, CD2, PLA2G5, KMT2E, A4GALT, DECR1, HLA-DOA, VSNL1, RAF1, TUBGCP5, SLC8A1, FAM170B, ATP6V0E2, KCTD13, NPPA, RPL35A, FFAR4, JAM3, CHRNA3, SOD3, MAFB, CD163L1, PPARG, H2AX, PRKRA, SP100, MYLK2, STOX1, EGFLAM, ZNF703, KCNIP3, RPS15A, AVPR1A, DDR2, NDUFA11, KCTD17, THUMPD1, RBPJ, PCSK6, TLR3, WNT5A, PLEKHG5, AKAP1, STK26, CREB3, SLC6A2, SIX4, OTULIN, CORO1C, TSC1, PTGER4, RPL3L, CCL5, STRN3, THRA, CERT1, ADAM10, IL17RC, LARP7, MAGEC2, MAPK14, TXN, PSMD2, CDC25A, MMP14, RBL1, CIRBP, SULF1, TTF1, ATM, ITGB5, ERCC4, KNSTRN, DGKQ, CEP89, CNOT6L, PSMD3, HOXA3, RUNDC3A, BMPR2, H4C8, PPP2R5B, SUMO1, RPL9, SLC10A4, PIK3CG, NUP35, MUL1, AP1AR, ANXA11, F2, MAPK13, CD4, PCBD2, WNT1, ITGA3, WIPF1, EPB41, MCOLN2, ETV6, RPS27A, IL23R, LAMA5, ATP11C, ARAF, KCNK12, PTPRJ, CDY1B, C6orf89, COL5A1, ADRA1D, XCL1, FAT1, CHMP1B, H3C6, RYR3, CNIH3, CD34, ACTA1, CEP350, HNRNPK, PAK1, CDK5RAP3, CHEK1, PLEC, ENPP6, SLC12A7, NDUFV3, ETNK2, PRKCSH, PSMB2, PLPP4, IGF2BP1, DPP6, SIX3, GFAP, ATP7B, METTL5, ST8SIA4, GASK1B, PPM1B, FZD5, GNAT1, DUSP3, GCH1, SLC7A14, ERBB4, NTF3, SLC25A3, GPER1, ISL1, ZNF580, SEZ6, SLC1A4, ACER1, KIDINS220, OTUD4, CXCL6, PRKN, COX14, H3-3A, EFNA1, CXCL2, GPI, HAVCR2, VAC14, ARSK, CACUL1, CKS2, ARRB2, KLRC4-KLRK1, GDF5, PTEN, TCF3, SRP9, PARVB, TNFSF18, KIF14, MMP15, USP20, DLC1, KCNA5, MRC2, PBX1, COX6A2, SERPINE2, CNOT8, CDK5RAP2, OR2J2, TNNI1, COX11, RAB4A, MYH10, SLC67A1, IL6, RBX1, ETS1, PLCXD2, INHBB, BIRC5, KBTBD6, G6PC2, SAG, FOXF2, VAV3, SAMD8, FGF4, TTC1, RPS25, MYOZ2, CYP2C8, ORC3, DYNLT1, AQP4, MAD2L1, CRB3, BMX, EEF1AKMT2, TRPC3, MASTL, DYNC2I1, HMBS, PSEN1, CCL21, FXR1, CACNB3, PFKFB2, FCN1, RNF207, DEFB132, APBB2, GOLPH3, DCAF8, MRPS10, HDAC4, AP3M1, GPRC5B, INSM1, CYBA, HSPA1B, FGF1, OCA2, FIS1, HTT, BAMBI, PTPRN2, SLA2, COX7B, IL11, CLN6, AP1B1, STK3, GRIK4, ACTB, PLEKHG1, NLRC4, PSMB8, TICAM1, DNMT3B, HLA-DRB4, GNL1, SERPINB1, SCARA3, CADM1, GPR27, GSK3B, PRDX3, SLC22A24, GH1, MNAT1, LGI1, CLU, EXTL3, SCNN1G, WDR45B, ZMYND8, OPRM1, ATP6V0A2, CHD4, GNL3L, EDN1, ENDOU, HAND1, GSN, TACR1, AHI1, ALOX15, CDKN1A, SOX2, GAS6, MEX3D, CHKA, FYRD1, TERF2, PKN1, DLAT, TGFB2, PFN4, TIE1, GAS2L2, SLX1B, NOTCH1, TCHP, RUNX2, BID, PRKCD, KITLG, CLEC3B, HRAS, COL1A1, ADAMTS3, VPS37B, KNL1, HMGN3, RUVBL2, PSMB3, MAGI2, SORBS2, ANAPC7, PTPRZ1, IL7, FANCC, AKT1, ATP5F1A, HELLS, SLC16A11, PSMD12, HIF1A, IFT140, HRH3, GJA5, NFKB2, DPYD, UCMA, NGFR, DPYSL3, IFNAR1, MLLT3, CX3CL1, MRGPRX2, GTPBP3, HLA-DRA, VRK3, CREBBP, KCNH3, STAT5B, SPTLC3, COL9A3, KCNK3, MED13, SLC9B2, TRIP12, SH3GL1, BDH2, CCK, PSME2, BCL11A, NCOA2, CDH11, HDAC6, HOXA5, YWHAQ, SMPD1, SIN3B, MRPL53, RPLP2, BSN, AGTR2, CSPG4, AKAP5, SHH, RUVBL1, WIPF3, NR1D1, SDF2L1, MEN1, CD79B, PNPO, MT1G, WNT11, OVOL2, KDM1A, H1-2, SPIRE2, BAX, OPRD1, COBL, FAM110A, PFN2, FOXP3, AP2B1, SLC9A4, HYAL3, SNRPD1, H2BC11, NCSTN, TTN, CDH1, CAPZA2, PNN, AVP, IL10, ADA, SYNPO, VEGFA, IZUMO1R, ROCK1, TRDMT1, TYRO3, RAE1, PPARGC1B, WIPI2, RND1, DR1, DLL4, GUCA1A, FGF6, CENPF, CD44, TSPYL2, EDN3, RAD52, PLXNB3, CRH, CLDN25, SIRT1, LIPC, GRID2, CYP11B1, SYTL1, PKD2L1, CAV1, MDH1, SNRPD3, DCHS1, SGK1, TOR1B, MAPK8, RAD21, GBGT1, SLC16A5, C1QTNF3, BMP4, CCHCR1, ADM, RYR1, GABRB3, SCPEP1, OPTN, BLOC1S1, ALLC, SLC7A7, TMEM88, USP17L2, XBP1, TRIM28, ADRA2C, BRDT, NDNF, BRAP, COL4A4, TTK, SDHC, OAZ2, CPNE1, CD63, CYB5A, NR2E1, CD244, HSP90B1, TRPV4, MIEF1, SPO11, RPL27A, WNT3, MICU1, SNAI1, C5AR1, SPCS2, HMGB1, NR5A1, TIMM8B, HIBCH, ADGRL1, KCNS3, CILK1, ACVR2B, TMEM175, FUZ, UVRAG, MARK4, HMGA2, POLB, CLEC4D, SYT6, AMER1, PLXNA2, HSPD1, PSMA6, RIN2, TGFB1, NLRP12, OR7A17, CELSR3, GPC6, IRX3, KCNAB2, PTK2B, PSMB11, KCNA2, PRKD1, PDK3, RELB, TRIM24, FLRT2, ARL2, BIN2, CRY2, JAK2, PTCH2, LPL, SYNCRIP, ABCG2, CTNS, RBMY1B, SERINC2, ACIN1, MKNK1, CLCNKB, TSPAN32, SIRT3, CLDN5, H2AC25, GCA, CTBP2, NEU1, GGA2, RBCK1, LAT, ARG1, THBS1, NCAPD3, RHOB, ELAVL1, CEP19, FGF23, DCP2, NPNT, BST2, RNASE7, KCNS1, NFIB, POR, STX2, HSP90AB1, EGFR, WWTR1, HPS6, ADPRHL1, FTSJ1, SLC26A3, THOC1, TRIM38, GRIA1, PLA2G2F, AMIGO2, SKIL, SPAG9, TMOD2, CDC123, PA2G4, PKD1, DLD, ANAPC15, TBC1D20, SPATA7, MSH6, MAP1A, COMMD1, AGER, SOX9, HNRNPA2B1, TP73, ANGPT1, FLNC, S100A13, DSC2, AGT, MAPDA, THY1, WLS, ADCY9, PDCD1LG2, PIGV, CACNB2, SACK1G, WNT3A, CALB1, ITGAL, ANXA13, NDUFAB1, CACNG3, JPH3, TPTE2, TAAR1, PIK3R5, CCL3, SLC30A9, BSG, RMND1, PYDC2, BIN1, PRKACG, TTBK2, PIWIL2, MRAS, VWC2, SLC37A4, SFRP5, OR10AG1, BAP1, HMOX1, CC2D1B, GNL2, RPL28, CTSH, SRGN, BCHE, RPL13A, DLG1, LRP6, FGFBP3, IKBKE, EIF2AK4, DISC1, KCNMB4, SHANK1, HSPE1, KCNC2, TECTA, BCAR1, APP, H4C4, CRTC1, IL23A, LBP, MMS19, BAD, ADORA2B, DGAT2, OGT, SLC4A3, HEG1, CHRM2, MFGE8, CCNB2, MAOB, USP14, ATP12A, VTI1B, TNF, TBX1, BRD7, FBXO45, MYF6, ITPR3, CALML6, UQCRQ, CYP2U1, ECI2, BCL2L1, SIRT2, SYN3, MAP2K7, DYNC1LI2, ACVR1C, BCL2, ERLIN2, SOD1, COX7A1, FLT3, FLT3LG, RAB11B, SLITRK3, CCM2, RPS6KA6, ING2, TYMS, UNCX, LAMTOR1, FFAR1, KDM5C, KLK11, TNFRSF14, COL3A1, NADK, NCAM2, CDKN2A, MAP1B, DERL2, TH, SAMM50, SLC51B, CRPPA, NUP85, RPL36, SRR, ATP1A4, PIN1, PTPN11, MYL3, GRIN2D, GTF2I, RFX7, ENPP1, ATP6AP1, WNT4, SNRPE, VAMP8, MT3, MAPK1, NPM2, TCAF2, SEC24A, CLVS2, NKX2-5, MFN2, GLP1R, SLIT3, PCCA, FAS, SERPINA4, HRG, AMFR, LRRC66, ADCY5, EP300, PHKG2, CALCB, HDAC8, NTRK2, TP53, LRRTM4, PSG3, MED1, FCER1G, DDX25, PRKACA, UPF3B, RP1, ABCB11, SPC25, SCN2A, ARV1, PSMC6, CERS6, OXT, FASLG, EPB42, GNAS, VPS72, AEBP1, METRNL, IDH2, ATP1A2, GNA13, CFL2, SLC25A1, DCX, ZMYND10, SKI, PPM1F, GAB1, NR3C1, ACOX1, ATP2B2, PARP3, PDE2A, GABPB2, B4GALT5, ARHGAP35, DHX58, MYH14, ATP7A, TBX2, SLC18A2, PDGFA, CLPP, JPH1, TAB1, CD8A, DFFB, POPDC3, EPHA2, MAP2K6, HIPK1, CCL15, CSF1R, NT5M, HOXA11, CCSAP, MYO6, DSN1, FGG, PRKCZ, GOLGA4, OR1Q1, MLST8, LCMT2, TBL1XR1, USH1C, GGTA1, PIK3CA, HTR1E, CRY1, AQP2, CNOT2, RPS6KA1, PDE6A, NR2F2, KIT, GRPEL2, KIF22, PCM1, TLN2, RASAL1, FETUB, DLST, EXOSC4, BANF1, VARS1, CARD11, PRKCI, ATP5IF1, ITCH, APOM, GADD45GIP1, BBS4, KLF1, GHRL, PPBP, SUMO3, MBD3, OR7C1, PAFAH1B1, EPAS1, RNASE3, TM7SF2, PRTG, PSMB1, IMPA1, NUP210, DUS2, BLM, NLRX1, CNIH2, FYN, PLPPR1, UROD, TBXA2R, AGTR1, CCR2, RAP1GAP2, RANBP1, CELF4, KRT34, RFWD3, TDRKH, STK11, WAPL, UBE2L6, RAN, TAL1, CTSL, HHLA2, PPP2R3B, DAZAP2, CCND1, CUL4A, CREB1, LSM10, SRP68, ULK2, HTR1F, HEXA, ARHGEF3, NDUFC2, SLC9A6, SNRPB2, ACACB, MASP2, MYO7A, PARL, NELL1, FBL, LRIG3, NUDT12, SCRIB, CNGA1, ST7L, ELOVL6, BRAF, GAD1, ROCK2, CORO1B, BAZ2A, AKR1A1, TRAPPC3, CACNA1D, RAB27A, RGS14, MRPS18C, LGR4, MID2, NOX4, SPHK1, HPSE, NPY2R, BCL2L2, CD74, LDLRAD4, H3C1, GLI2, CLASP1, RAB31, E2F4, PLCB2, ELFN2, ANXA5, CMPK2, TUBB2A, GATA6, PTPA, RORA, EMD, DAB2, QRSL1, TEK, PIK3R1, IFT20, IST1, ILK, PLA2G10, PFN1, PCF11, VPS37C, SH2D5, DRD2, PIKFYVE, PCDH11X, FOXL2, TMPRSS6, KMT5A, ARRDC4, MOGAT3, FGF8, KNTC1, NF1, DOCK8, KBTBD3, NTN4, MEF2A, PIP5K1A, GBA2, SLC32A1, LRFN1, IDH3A, TSSK2, NAALADL1, SYT14, CXCR1, MAT2B, IRF1, MAPKAPK2, IRAK1, RSU1, AURKB, IFNG, PRNP, FABP1, INHBA, NEUROD1, PIGZ, CCL23, PTX3, TRAF6, SLC35A2, PPP2R1A, CHRNE, ANXA1, KIF24, PPP2CA, ERRFI1, MVK, CD40, ADIPOQ, MGAT4C, APLP1, ITGB8, CHRNB1, PDGFD, TOPORS, MDK, HMGA1, ARL14, CLTB, CSN2, APOC3, MEAK7, TRIM27, KCNMB3, EPHB2, PRKCG, ABCB10, SEC61G, SNRNP70, SUPV3L1, PLAAT5, RET, SLC7A2, ZCCHC18, ABL1, PHETA2, CLIC4, EIF3A, GIP, SNAPIN, TACR2, HLA-DQB2, CAND1, NOD2, CHST10, ERC1, MAPRE3, RIPK1, GOT2, CSNK2A1, MSH2, AP1G1, EPB41L4B, TMF1, UCKL1, VTA1, RAD51, GLI3, KCTD10, HK3, TUBGCP3, DIPK1B, CHMP2B, PAXIP1, TIPE3, DEFB118, CTSS, RTCB, GLI1, GRINA, IFNA1, CNTN2, BIRC3, BSPH1, GOT1, RASAL3, TENM2, SLC17A6, PARP1, LEF1, ROPN1B, CHCHD3, MYH7, EDNRA, BMERB1, COPS5, DHX29, FLII, CALCA, U2AF1, HPCA, CTNNA2, PSMF1, NUP98, SNAP29, PSMD4, S100A6, LAMP1, MYLK3, ZNF205, DNAH8, ESR1, BAIAP2, H2BC1, LTA, RGPD4, NUMBL, EPHA8, DEFB128, CENPV, FBXL5, SLC25A35, POLA1, XPO1, ZEB2, PDSS1, NUP107, CBLB, TRNP1, NSF, MRPS35, RNF40, ZNF304, ACADL, RIMS1, FHL2, HIF3A, LGALS9, CDK3, DHFR2, FMO2, NRXN2, POLD1, CTSD, HFE, NHERF1, UPP1, UGT1A3, WDR75, ERCC6, GMFB, HLA-DQB1, CCR1, ADAMTS1, OGFOD2, GRHL3, SRC, SOD2, CDH23, PC, FKBP1B, OR4C46, RIMS3, EEF2K, USP8, REEP1, DRD3, PDE6G, S1PR2, TULP1, POGLUT1, UBASH3B, SPI1, GJA1, PPARGC1A, LMCD1, SART1, TREM2, PPP1R9A, NAT14, GTF2F1, CUL3, NOX1, MDFIC, CIMAP2, CSF2RB, SYTL3, TPM1, NAT10, RAP1A, IKBKB, RETN, CALM2, RPS15, TNFRSF13C, ARC, BIRC2, CTDNEP1, TAPBPL, RAB4B, MAP1LC3B, SLC75A1, MT2A, NOTCH2, FADD, GJA8, RDH10, SH3RF1, H4C13, E2F1, PLP1, DNER, PLCG1, MAML3, DMC1, CELA2B, IL17RA, SFRP2, AIF1, PACS1, EGLN2, ZBTB16, IGFBP2, MERTK, C1QTNF2, CFP, KYAT3, PTPN1, SLITRK6, RPS14, ANKFY1, SV2A, CERS5, SLC1A2, SERPINA5, GNA11, MAD2L2, MEX3C, ODF2
Column: pone.0200003.s006.txt--Unnamed_115

Paper: PMC6049916 (part 42 of 145)
